Gene lists read by software from the paper's tables and supplementary files (Rummagene). Names were converted to human gene symbols, whatever the organism studied; row order is not kept.

Genes (5): HOXA9, BRAF, NOTCH1, BRCA1, ERG
Column: cin-11-2012-139.nxml--Target
Caption: **Table 3**  Top 20 most similar regulated genes in the group of five experimentsDDX50USP2NCAPD2DARCCCR3NUP37PSMG1IDI1LRIT1NOL4RPA2CHST1PCBP1HAT1ADNP2CD7DEKEEDKDREDNRA

Genes (20): EDNRA, NCAPD2, RPA2, CD7, DEK, ACKR1, NUP37, NOL4, LRIT1, DDX50, PCBP1, CHST1, HAT1, PSMG1, IDI1, CCR3, ADNP2, EED, KDR, USP2
Column: cin-11-2012-139.nxml--Gene
Caption: **Table 3**  Top 20 most similar regulated genes in the group of five experimentsDDX50USP2NCAPD2DARCCCR3NUP37PSMG1IDI1LRIT1NOL4RPA2CHST1PCBP1HAT1ADNP2CD7DEKEEDKDREDNRA

Paper: PMC3355869
